Paper: PMC8746747 (part 5 of 6)
Gene lists read by software from the paper's tables and supplementary files (Rummagene). Names were converted to human gene symbols, whatever the organism studied; row order is not kept.

Column: pone.0261242.s009.xlsx-bal_Treg-Unnamed_0
Genes (964): ABRACL ACP5 ACTB ACTG1 ADAM19 ADAR ADD3 ADGRE5 AHNAK AIF1 AIP AKAP9 AKNA ALDH2 ALDOA ANTXR2 ANXA1 ANXA6 APBB1IP APH1A APLP2 APOBEC3G APOBEC3H APOC1 APOE APOL6 AQP3 ARAP2 ARF1 ARF5 ARHGAP15 ARHGAP45 ARHGAP9 ARHGDIB ARHGEF1 ARHGEF3 ARID4B ARID5A ARID5B ARL6IP5 ARL6IP6 ARLN ARPC4 ARPC5L ASAH1 ASF1A ATP2A3 ATP5F1B ATP5F1C ATP5F1D ATP5MC3 ATP5MG ATP5MJ ATP5PO ATP6V0C ATP6V1H ATRX BACC1 BAG1 BAK1 BATF BAX BAZ1A BCL2L11 BDP1 BIN1 BIN2 BLOC1S1 BRD2 BRI3 BRK1 BST2 BTF3 BTG2 BTG3 BTN3A1 BTN3A2 C12orf75 C1GALT1 C1QA C1QB C1QC C1orf162 C1orf56 C21orf91 CACYBP CALCOCO2 CALM2 CALM3 CALR CAMK4 CAPG CAPN2 CAPZB CARD16 CARHSP1 CASP1 CASP3 CAST CBLB CCDC85B CCL2 CCL3 CCL3L1 CCL4 CCL4L2 CCL5 CCL8 CCND3 CCNI CCR1 CCR2 CCR5 CCR6 CCR7 CD164 CD2 CD247 CD27 CD28 CD37 CD38 CD3D CD3E CD3G CD4 CD40LG CD48 CD5 CD52 CD53 CD58 CD6 CD63 CD68 CD69 CD7 CD74 CD81 CD82 CD8A CD9 CD96 CD99 CDC37 CDC42 CDC42EP3 CDK17 CDK2AP2 CDKN1B CEBPB CEP350 CES1 CFD CFLAR CHCHD2 CHMP5 CHST12 CIAO2B CIB1 CISH CITED2 CLEC2B CLEC2D CLIC1 CLIC3 CMPK2 CMTM6 CNBP CNN2 CNP CORO1A CORO1B COTL1 COX5A COX6A1 COXFA4L3 CREM CRIP1 CSDE1 CSF1 CSK CST3 CST7 CSTA CSTB CTLA4 CTNNB1 CTSB CTSD CTSL CTSS CTSZ CXCL10 CXCL13 CXCL16 CXCR3 CXCR4 CXCR6 CYBA CYBC1 CYLD CYP27A1 CYTH1 CYTIP DAD1 DAPP1 DAZAP2 DCK DCXR DDIT4 DDOST DDX17 DDX60 DDX60L DEF6 DEGS1 DENND2D DGCR6L DHX58 DIAPH1 DNAJA1 DNAJB1 DNPH1 DOCK10 DOCK8 DRAP1 DTX3L DUSP1 DUSP2 DUSP4 DYNLT1 ECE1 EHD4 EID1 EIF1AY EIF2AK2 EIF3G EIF5A ELF1 ELOB ELOVL5 EMB EMD EML4 ENDOD1 ENO1 EPB41 EPC1 EPSTI1 ERAP2 ERH ETV7 EVI2B EVL EWSR1 EZR FABP4 FABP5 FAM177A1 FAS FASLG FBP1 FBXO6 FBXO7 FCER1G FCGRT FCMR FGD3 FKBP11 FKBP1A FKBP5 FKBP8 FLI1 FLOT1 FLT3LG FN1 FOS FOXP3 FRMD4B FTH1 FTL FURIN FXYD5 FYB1 FYN FYRD1 G3BP2 GADD45B GALM GAPDH GATA3 GBP1 GBP2 GBP4 GBP5 GCH1 GCHFR GIMAP1 GIMAP2 GIMAP4 GIMAP5 GIMAP6 GIMAP7 GK GLUD1 GLUL GMFG GNB2 GNG2 GNG5 GNLY GOLGB1 GORASP2 GPBP1 GPI GPNMB GPR171 GPR25 GPRIN3 GPSM3 GPX4 GRN GSDMD GSTK1 GSTO1 GSTP1 GTF3C6 GUK1 GYG1 GZMA GZMB GZMK GZMM H1-4 H2AZ2 H3-3B H4C3 HAVCR2 HCLS1 HELB HELZ2 HERC5 HERC6 HERPUD1 HERPUD2 HIF1A HIGD2A HINT1 HLA-A HLA-B HLA-C HLA-DMA HLA-DMB HLA-DPA1 HLA-DPB1 HLA-DQA1 HLA-DQB1 HLA-DRA HLA-DRB1 HLA-DRB5 HLA-E HLA-F HM13 HMGB2 HMGN1 HMGN4 HMOX2 HNRNPA0 HNRNPA1 HNRNPA2B1 HNRNPA3 HNRNPDL HNRNPF HNRNPH1 HNRNPK HNRNPLL HNRNPUL1 HSH2D HSPA1A HSPA8 HSPD1 ICAM2 ICAM3 ICOS ID2 IDH2 IER2 IFI16 IFI27 IFI35 IFI44 IFI44L IFI6 IFIH1 IFIT1 IFIT2 IFIT3 IFIT5 IFITM1 IFITM2 IFITM3 IFNG IGSF6 IKZF3 IL10RA IL16 IL2RA IL2RB IL32 IL6ST IL7R INHBA INPP4B IRF1 IRF2 IRF4 IRF7 ISG15 ISG20 ITGA4 ITGB1 ITGB7 ITK ITM2A JAK1 JAML JUN JUNB JUND KCNA3 KDM6A KIAA0040 KLF2 KLF6 KLRB1 KLRC1 KMT2E KPNB1 KRAS KRTCAP2 LAG3 LAMP3 LAP3 LAPTM5 LAT LBH LCK LCP1 LCP2 LDHA LDHB LEPROTL1 LGALS1 LGALS3 LGALS8 LGALS9 LIMD2 LIME1 LIMS1 LIPA LMNB1 LNPEP LPIN2 LRP10 LSM14A LSP1 LST1 LTA LTA4H LY6E LYSMD2 LYST LYZ MAP1LC3B MARCO MAT2B MAX MCEMP1 MCL1 MCUB MDH2 MDM4 MGST3 MIA3 MIER1 MIF MIS18BP1 MKRN1 MMADHC MNDA MORC3 MRC1 MRFAP1 MRPL10 MS4A7 MSL3 MSN MSR1 MT-ATP6 MT-ATP8 MT-CO1 MT-CO2 MT-CO3 MT-CYB MT-ND1 MT-ND2 MT-ND3 MT-ND4 MT-ND4L MT-ND5 MT-ND6 MT1E MT1X MT2A MTG1 MTHFD2 MVP MX1 MX2 MYCBP2 MYD88 MYH9 MYL12A MYL12B MYL6 MZT2A N4BP1 N4BP2L2 NAP1L4 NAPA NARF NCOR1 NCOR2 NDFIP1 NDUFA11 NDUFA12 NDUFA13 NDUFB1 NDUFB11 NDUFB8 NDUFV2 NFATC2 NFKBIA NFKBIZ NGRN NHERF1 NICOL1 NIN NIPBL NKG7 NME2 NMI NMRK1 NOL7 NOP58 NOSIP NPC2 NPDC1 NPM1 NR3C1 NSD3 NT5C3A NUB1 NUPR1 OAS1 OAS2 OAS3 OASL OCIAD2 ODF2L OGFR OLR1 OPTN OSBPL8 OSTF1 OTUB1 OVCA2 OXNAD1 P4HB PAFAH1B1 PALM2AKAP2 PARP10 PARP12 PARP14 PARP8 PARP9 PAXX PBXIP1 PCBP1 PCGF5 PCM1 PDCD1 PDE4B PDIA3 PDIA6 PFDN5 PFN1 PGAM1 PGK1 PHB2 PHF11 PI4K2B PIM1 PIM2 PLAAT4 PLCG1 PLEKHF1 PLP2 PLSCR1 PML PNP PNPT1 PNRC1 PNRC2 POLR2E POLR2L POLR3GL POMP PPDPF PPIA PPIB PPM1K PPP1CA PPP1CB PPP1CC PPP1R11 PPP1R12A PPP1R15A PPP1R18 PPP1R2 PPP2R1A PPP2R2A PPP3CC PPP4C PPP4R3B PRDX1 PRELID1 PRF1 PRKCH PRKD2 PRKX PRR13 PSAP PSMA2 PSMA5 PSMA6 PSMB10 PSMB2 PSMB3 PSMB8 PSMB9 PSME1 PSME2 PSMF1 PSTPIP1 PTGER2 PTGER4 PTK2B PTPN6 PTPRC PTPRCAP PYHIN1 PYURF R3HDM4 RAB11A RAB11B RAB1B RAB29 RAB8A RABGAP1L RAC1 RAC2 RACK1 RALA RALY RAN RASAL3 RBBP6 RBCK1 RBL2 RBM8A RBP4 RCSD1 RESF1 RETN REXO2 RGS1 RGS10 RHOA RHOF RHOG RHOH RIGI RIPOR2 RNF149 RNF167 RNF213 ROCK1 ROMO1 RPL13 RPL13A RPL15 RPL17 RPL21 RPL22 RPL23 RPL23A RPL26 RPL27 RPL27A RPL28 RPL3 RPL30 RPL31 RPL34 RPL35 RPL36A RPL36AL RPL37 RPL37A RPL38 RPL39 RPL4 RPL5 RPL7 RPL7A RPL9 RPLP0 RPLP2 RPN1 RPS10 RPS11 RPS14 RPS16 RPS17 RPS18 RPS19 RPS2 RPS20 RPS21 RPS26 RPS27 RPS27A RPS27L RPS29 RPS4Y1 RPS5 RPS6 RSAD2 RSF1 RSRP1 RTP4 RTRAF S100A10 S100A11 S100A6 S100A8 S100A9 SAMD3 SAMD9 SAMD9L SAMHD1 SAMSN1 SARAF SASH3 SAT1 SCAMP2 SCD SCML4 SDCBP SDF4 SEC61B SELL SELPLG SEM1 SEMA4D SEPTIN1 SEPTIN6 SEPTIN9 SERF2 SERP1 SERPINA1 SERPING1 SETX SF3A2 SF3B1 SF3B2 SF3B4 SGK1 SH2D2A SH3KBP1 SHFL SHISA5 SIGIRR SIT1 SKAP1 SLA2 SLAMF1 SLAMF6 SLC25A3 SLC25A5 SLC2A3 SLC3A2 SLC7A5 SLFN12L SLFN5 SMARCA5 SMCHD1 SMG1 SNRPD2 SNX20 SNX6 SNX9 SOCS1 SOCS3 SOD1 SOD2 SP100 SP110 SP140 SPATS2L SPI1 SPOCK2 SPP1 SPSB3 SPTAN1 SQSTM1 SRGN SRP14 SRSF7 SSR2 STARD3 STAT1 STAT2 STAT3 STAT4 STAU1 STING1 STK17A STMN1 STOM STXBP2 SUB1 SUMO2 SUN2 SUPT3H SUSD3 SYNE1 SYNE2 SYNRG SYTL2 TAF15 TAGAP TAGLN2 TANK TAOK1 TAP1 TAPBP TBC1D1 TBC1D10C TBCB TBX21 TC2N TCEA1 TECR TENT5C TERF2IP TESPA1 TEX264 TGFBR2 TGM1 THEMIS THRAP3 TIGIT TINF2 TLE5 TM9SF2 TMA7 TMBIM4 TMC8 TMEM109 TMEM123 TMEM140 TMEM35B TMEM50A TMSB10 TMX1 TNF TNFAIP3 TNFAIP8 TNFRSF14 TNFRSF4 TNFSF10 TNFSF14 TOMM5 TPI1 TPM4 TPT1 TRABD TRADD TRAF3IP3 TRAFD1 TRANK1 TRAT1 TREM1 TRIM14 TRIM21 TRIM22 TRIM38 TRIM69 TSC22D3 TSPO TUBB TXN TXNIP TYMP TYROBP UBA52 UBAC2 UBASH3A UBB UBC UBE2D2 UBE2D3 UBE2L6 UBE2N UBXN1 UCP2 UPP1 USP15 USP18 UTRN VAMP5 VCP VIM VMO1 VMP1 VPS37B VSIG4 WARS1 WAS WASHC1 WDR1 WIPF1 XAF1 XBP1 XRCC6 XRN1 YARS1 YBX1 YWHAB YWHAQ YWHAZ ZAP70 ZBP1 ZC3HAV1 ZFP36 ZFP36L1 ZFP36L2 ZNF267 ZNFX1 ZRANB2 ZYX

Column: pone.0261242.s009.xlsx-bal_Myeloid_Dendritic-Unnamed_0
Genes (950): A2M ABHD12 ABI3 ACOT9 ACP5 ACSL1 ACTB ACTG1 ACTR2 ACTR3 ADAM8 ADAR ADGRE5 AHNAK AKIRIN2 ALCAM ALDH2 ALDOA ALOX5 ALOX5AP ANKRD22 ANXA1 ANXA4 ANXA5 ANXA6 ANXA7 APH1A APLP2 APOBEC3A APOBEC3G APOC1 APOE APOL6 APPL1 ARAP2 AREG ARF1 ARF5 ARF6 ARFGAP3 ARHGDIB ARID5A ARID5B ARL4C ARL6IP1 ARL8B ARLN ARPC4 ASAH1 ATF3 ATF5 ATG3 ATOX1 ATP1B1 ATP1B3 ATP5F1B ATP5F1E ATP5ME ATP5MJ ATP5PO ATP6V0A2 ATP6V0B ATP6V0C ATP6V1F ATP6V1G1 AXL B3GNT2 B4GALT5 BACC1 BAG1 BASP1 BAZ1A BCL2A1 BCL2L13 BCL2L14 BCL3 BHLHE40 BHLHE41 BID BIRC3 BLOC1S1 BLVRA BRI3 BST2 BTG1 BTLA BZW1 C1QA C1QB C1QBP C1QC C1orf162 C1orf56 C3 CALCRL CALHM6 CALM1 CALM2 CALR CAPG CAPZB CARD16 CASP1 CASP7 CBR1 CCDC88A CCL17 CCL19 CCL2 CCL22 CCL3 CCL3L1 CCL4 CCL4L2 CCL7 CCL8 CCNI CCNL1 CCR1 CCR7 CD1A CD1C CD1D CD1E CD200 CD207 CD274 CD2AP CD38 CD40 CD44 CD48 CD52 CD55 CD63 CD68 CD69 CD72 CD74 CD80 CD81 CD83 CD86 CD9 CD99 CDC42 CDKN1A CEBPB CEBPD CEP350 CERS6 CFD CFLAR CHMP4A CHMP4B CHST7 CIITA CIMAP1B CIRBP CIRSR CKB CKLF CLDN1 CLEC10A CLEC2B CLEC2D CLEC4F CLEC5A CLEC7A CLIC1 CLIC2 CMPK2 CMTM6 CNBP CNDP2 CNN2 COMMD6 COPS9 CORO1A COTL1 COX5A COX7A2 COX7C COXFA4L3 CPVL CREG1 CREM CRIP1 CSRNP1 CST3 CST7 CSTA CSTB CTNNA1 CTSB CTSD CTSL CTSS CTSZ CUL1 CXCL10 CXCL11 CXCL16 CXCL2 CXCL8 CXCL9 CXCR4 CYRIA CYSTM1 CYTH1 CYTIP DAPP1 DBI DBNDD2 DBNL DDOST DDX17 DDX60 DDX60L DEFB1 DENND1B DHX58 DNAJA1 DNAJB1 DNAJC15 DNASE1L3 DPYSL2 DRAM1 DSE DTX3L DUSP1 DUSP4 DUSP5 DYNLL1 DYNLT1 EBI3 EEF1A1 EEF2 EHD4 EIF2AK2 EIF2S2 EIF3E EIF4A1 EIF5A ELF1 ELOB ELOC EMD EMP1 EMP3 ENPP2 EPSTI1 EREG ESRRA ETS2 ETV3 ETV6 EVI2B EWSR1 EZR FABP4 FABP5 FAM177A1 FAS FBP1 FBXO6 FBXO7 FCER1A FCER1G FCGR1A FCGR2A FCGR2B FCGRT FCHSD2 FGD2 FGL2 FILIP1L FLOT1 FNBP1 FNIP2 FOS FOSB FOXN2 FPR3 FSCN1 FTH1 FTL FYB1 FYTTD1 G0S2 GABARAP GABARAPL2 GADD45B GAPDH GBP1 GBP2 GBP4 GBP5 GCH1 GCHFR GCSAM GIMAP4 GK GLIPR1 GLIPR2 GLUL GM2A GMFG GMPR GNA13 GNAI2 GNAS GNB2 GNB4 GNG5 GPBP1 GPNMB GPR137B GPR157 GPR183 GPRIN3 GPX4 GRB2 GRINA GRN GRSF1 GSN GSTO1 GSTP1 GTF2B H2AC19 H2AC6 H3-3A H3-3B HAPLN3 HAVCR2 HCK HCLS1 HCST HELZ2 HERC5 HES4 HESX1 HIF1A HIGD2A HLA-A HLA-B HLA-C HLA-DMA HLA-DMB HLA-DPA1 HLA-DPB1 HLA-DQA1 HLA-DQA2 HLA-DQB1 HLA-DQB2 HLA-DRA HLA-DRB1 HLA-DRB5 HLA-E HLA-F HMGA1 HMGN1 HMGN2 HMGN3 HMOX1 HNMT HNRNPA1 HNRNPA2B1 HNRNPA3 HNRNPDL HNRNPH1 HPS5 HSH2D HSP90AA1 HSP90B1 HSPA1A HSPA1B HSPA5 HSPA8 HSPB1 HSPD1 HSPE1 ICAM1 IDO1 IER2 IER3 IFI16 IFI27 IFI30 IFI35 IFI44 IFI44L IFI6 IFIH1 IFIT1 IFIT2 IFIT3 IFIT5 IFITM1 IFITM2 IFITM3 IFNGR1 IFNGR2 IGFBP4 IGFLR1 IL15RA IL18 IL1B IL1R1 IL1R2 IL1RN IL27 IL32 IL4I1 IL7R INSIG1 IRF1 IRF2 IRF7 IRF8 ISCU ISG15 ISG20 ITGA4 JAK1 JAML JUN JUNB JUND KCNK6 KDM2B KIAA0040 KIF2A KLF2 KLF4 KLF6 KRAS KYNU LACTB LAD1 LAG3 LAMP3 LAP3 LCP1 LCP2 LDHA LGALS1 LGALS2 LGALS3 LGALS9 LGMN LILRA5 LILRB1 LILRB2 LILRB4 LIMD2 LIPA LITAF LMNB1 LRRFIP2 LSP1 LST1 LTA4H LTAP1 LTB LTC4S LY6E LY75 LYN LYSMD2 LYZ MAFB MAFF MALT1 MAN2B1 MAP1LC3B MAP3K14 MAP3K8 MARCHF1 MARCKS MARCKSL1 MARCO MBNL1 MCEMP1 MCL1 MCOLN2 MCUB MDM4 MEF2C MGAT1 MGLL MGST3 MICAL1 MICOS10 MIF MNDA MOB1A MRC1 MREG MRPL32 MRPS6 MS4A4A MS4A6A MT-ATP6 MT-ATP8 MT-CO1 MT-CO2 MT-CO3 MT-CYB MT-ND1 MT-ND2 MT-ND3 MT-ND4 MT-ND4L MT-ND5 MT-ND6 MT2A MTDH MTHFD2 MVP MX1 MX2 MXD1 MYD88 MYL12A MYL6 MYO1G MYOF MZT2B N4BP2L2 NAA25 NABP1 NADK NAGK NAMPT NAP1L1 NAPA NAPSA NBPF14 NCF1 NDRG2 NDUFA1 NDUFA11 NDUFA12 NDUFA13 NDUFB1 NDUFB8 NDUFC2 NDUFV2 NECTIN2 NEDD8 NET1 NEURL3 NEXN NFE2L2 NFKB1 NFKB2 NFKBIA NFKBIZ NINJ1 NKG7 NME2 NMI NOP10 NOP53 NOPCHAP1 NR4A1 NR4A2 NR4A3 NRIP1 NRP2 NT5C3A NUB1 NUPR1 OAS1 OAS2 OAS3 OASL OGFRL1 OPTN OTUB1 OTUD1 P2RY13 P2RY6 PABPC1 PAK1 PARP12 PARP14 PARP9 PCBP1 PCBP2 PCGF5 PDE4B PDE4DIP PDGFRL PDIA3 PEA15 PELI1 PET100 PFDN5 PFKFB3 PFN1 PGAM1 PGD PHACTR2 PHF11 PHLDA2 PIM1 PIM3 PKIB PKM PLA2G7 PLAAT4 PLAC8 PLAUR PLD4 PLEK PLSCR1 PMAIP1 PML PNPT1 PNRC1 PNRC2 POGLUT1 POLR2E POLR2L POMP PPA1 PPIA PPIB PPM1K PPP1CB PPP1R14A PPP1R15A PPP1R18 PPP4C PRDX1 PRKCD PRPF38B PRR13 PSMA1 PSMA2 PSMA3 PSMA4 PSMA5 PSMA6 PSMA7 PSMB10 PSMB8 PSMB9 PSMD4 PSME1 PSME2 PTGER4 PTMA PTPN1 PTPN2 PTPN6 PTPRE RAB10 RAB1A RAB20 RAB29 RAB8A RAB8B RAB9A RABGAP1L RAC2 RALA RALY RAMP1 RAN RAP1B RAP2B RASSF4 RBBP6 RBCK1 RBPJ REL RELA RELB REPIN1 RETN RFTN1 RGCC RGL1 RGS1 RGS10 RGS2 RHOA RHOB RHOG RIGI RILPL2 RIPK2 RNASE6 RNASEK RNF114 RNF130 RNF145 RNF213 RNH1 RPL10 RPL10A RPL13 RPL13A RPL15 RPL17 RPL18A RPL21 RPL22 RPL22L1 RPL23 RPL23A RPL24 RPL26 RPL27 RPL27A RPL28 RPL29 RPL3 RPL30 RPL31 RPL32 RPL34 RPL35 RPL35A RPL36 RPL36A RPL37 RPL37A RPL38 RPL39 RPL4 RPL41 RPL5 RPL6 RPL7 RPL9 RPLP0 RPLP2 RPS10 RPS11 RPS14 RPS15 RPS15A RPS16 RPS17 RPS18 RPS19 RPS2 RPS20 RPS23 RPS25 RPS26 RPS27 RPS27A RPS29 RPS4X RPS5 RPS6 RPS6KA3 RPS8 RPS9 RPSA RSAD2 RSL24D1 RTCB RTP4 RUBCN RUFY3 RUNX1 RUNX3 S100A10 S100A11 S100A4 S100A6 S100A8 S100A9 S100B SAMD9 SAMD9L SAMSN1 SAP18 SAT1 SAT2 SCIMP SDCBP SDS SDSL SEC11A SEC61B SEC62 SELENOK SELL SEPTIN6 SERF2 SERPINB1 SERPINB9 SET SGK1 SH3BGRL3 SHFL SINHCAF SLAMF7 SLC25A5 SLC2A3 SLC31A2 SLC39A10 SLC3A2 SLC7A11 SLCO5A1 SLFN5 SMCHD1 SMIM3 SNX2 SNX20 SNX6 SNX9 SOCS1 SOCS3 SOD2 SP100 SP110 SP140 SPHK1 SPI1 SPINT2 SPP1 SQSTM1 SRGAP2 SRGN SRI SSB ST8SIA4 STAT1 STAT2 STAT3 STK4 STX11 SUB1 SUCNR1 SWAP70 SYNGR2 TAGLN2 TALDO1 TANK TAOK1 TAP1 TAPBP TASL TBC1D4 TBC1D8 TBCA TBCB TCIRG1 TENT5A TFEC TGM1 TIMP1 TMBIM4 TMBIM6 TMEM14C TMEM176A TMEM176B TMEM50A TMSB10 TMSB4X TNFAIP2 TNFAIP3 TNFAIP8 TNFRSF1A TNFSF10 TNFSF13 TNFSF13B TNFSF18 TNIP1 TOMM34 TOMM7 TOR3A TPI1 TPM3 TPM4 TRADD TRAF1 TRAFD1 TRIM21 TRIM22 TSC22D3 TSPAN13 TSPO TTYH2 TUBA1A TUBA1B TUBA1C TUBB TVP23A TWF2 TXN TXNIP TYMP TYROBP UBA52 UBB UBC UBD UBE2A UBE2B UBE2D3 UBE2E2 UBE2L6 UCP2 UGCG UPP1 UQCR11 UQCRB UQCRFS1 UQCRQ USP18 UVRAG VAC14 VAMP2 VAMP5 VAMP8 VDAC2 VIM VMO1 VOPP1 VRK2 VSIG4 WARS1 WDFY1 WDFY4 XAF1 XRN1 YPEL5 YWHAH YWHAQ YWHAZ ZFAND5 ZFP36 ZFP36L1 ZFP36L2 ZNF267 ZNF296 ZNF706 ZNFX1 ZNG1B ZYX

Column: pone.0261242.s010.xlsx-pbmc_M1_MoMa-Unnamed_0
Caption: for BAL samples and 260 DEGs per cell type for PBMC samples (S5 and **S6**)  DEGs for BAL and PBMC samples respectively, separated by cell type, with raw p-values as well as FDR adjusted p-values.Each sheet is labeled by cell type. Column headings include indicators for which conditions are being compared where applicable. The conditions are numbered: “1 = healthy control”, “2 = mild COVID-19 patient”, “3 = severe COVID-19 patient”. For example, the prefix “g2_1” indicates the comparison of mild patient expression levels minus healthy control expression levels. Log-fold change is reported relative to the natural log. Columns labeled “pct.1”, “pct.2”, or “pct.3” indicate the percentage of cells in the condition corresponding to that number with detectable expression of a particular gene.(XLSX)  Click here for additional data file
Genes (236): ACSL1 ADAR AHNAK AIF1 ANPEP AP1S2 APLP2 AQP9 B2M BTG1 BTG2 CALM2 CCNI CCNL1 CCR1 CCR2 CD14 CD163 CD36 CD4 CD44 CD63 CD74 CDC42EP3 CDKN1C CES1 CFD CIRBP CKAP4 CLU COTL1 CR1 CSF1R CST3 CTSA CTSB CTSD CTSS CXCL8 CYP1B1 DCAF12 DDX17 DDX5 DUSP1 DYSF EEF1A1 EEF2 EGR1 EIF1 EIF3C EIF3L EIF4B ENO1 EPB41 EPSTI1 F13A1 F5 FCGR1A FCGR3A FCGR3B FGL2 FOS FOSB FPR1 GADD45B GAPDH GBP1 GLUL GNAS GNLY GRN GSTP1 H3-3B HBA2 HBB HLA-C HLA-DMA HLA-DMB HLA-DPA1 HLA-DPB1 HLA-DQB1 HLA-DRA HLA-DRB1 HLA-DRB5 HLA-E HLA-F HNRNPDL HP IER2 IER5 IFI16 IFI27 IFI44 IFI44L IFI6 IFIT1 IFIT3 IFITM3 IRF1 ISG15 ITGAL ITGAM ITGB2 JAK1 JCHAIN JUNB KLF10 KLF4 LAP3 LGALS1 LMNB1 LST1 LYN LYZ MARCKS MCEMP1 MCL1 MNDA MS4A7 MT-ATP6 MT-ATP8 MT-CO1 MT-CO2 MT-CO3 MT-CYB MT-ND1 MT-ND2 MT-ND3 MT-ND4 MT-ND5 MT-ND6 MTSS1 MX1 MX2 NACA NAIP NAMPT NAP1L1 NFE2 NFKBIA NFKBIZ NIBAN1 NOP53 OAS2 OAS3 OTOF PABPC1 PABPC4 PARP9 PCBP2 PGD PIM1 PIM3 PKM PLAC8 PLBD1 PNRC1 POU2F2 PSAP PTP4A2 RACK1 RASSF5 RBM3 RETN RGS2 RHOC RNASE2 RPL10 RPL10A RPL13 RPL13A RPL15 RPL18 RPL3 RPL34 RPL4 RPL5 RPL6 RPL7 RPL7A RPL8 RPL9 RPLP0 RPS11 RPS14 RPS19 RPS2 RPS23 RPS3 RPS3A RPS4X RPS5 RPS6 RSAD2 RSRP1 S100A12 S100A8 S100A9 SARAF SAT1 SELL SEPTIN9 SERPINB1 SIGLEC1 SIGLEC10 SLC25A37 SLC25A6 SLC2A3 SOCS3 SOD2 SPN SRRM2 SRSF5 STAT1 TCF7L2 TENT5C TGFBI TMSB10 TMSB4X TNFAIP2 TNFAIP3 TNFRSF1B TPT1 TSC22D3 TXNIP TYMP UBC UTRN VCAN WARS1 XAF1 ZFAND5 ZFP36 ZFP36L1 ZFP36L2 ZNF217

Column: pone.0261242.s010.xlsx-pbmc_M2_MoMa-Unnamed_0
Genes (272): ACTG1 ADAR AHNAK AIF1 ALDH2 AOAH AP1S2 ARPC1B ARRB2 ATF4 ATP6V1B2 BCAS4 BNIP3L BRI3 BTF3 BTG1 C1QA C1QB CALM2 CALR CAPNS1 CCNI CCNL1 CCR1 CD163 CD4 CD44 CD48 CD52 CD63 CD74 CD86 CDKN1C CFD CFP CIRBP CLU CNPY3 CORO1A COTL1 CPVL CRTAP CSF1R CST3 CTSH CTSL CTSS DMXL2 DUSP1 DUSP6 EEF1A1 EEF2 EGR1 EIF1 EIF2AK2 EIF3A EIF3C EIF3F EIF3L EIF4B EPSTI1 EVI2B FCGR3A FCGRT FCN1 FGL2 FGR FOS FOSB FTL GBP1 GBP5 GLUL GNAI2 GNAS GSTP1 H3-3B HADHA HBA1 HBA2 HBB HCLS1 HLA-C HLA-DMA HLA-DMB HLA-DPA1 HLA-DPB1 HLA-DQA1 HLA-DQB1 HLA-DRA HLA-DRB1 HLA-DRB5 HLA-E HLA-F HSP90B1 HSPA5 IER2 IER5 IFI27 IFI44 IFI44L IFI6 IFIT1 IFIT3 IFITM3 IRAK3 IRF7 ISG15 ITGAX ITM2B ITSN2 JAML JCHAIN JUN JUNB KLF10 KLF4 LAP3 LGALS2 LGALS3BP LRRFIP1 LSP1 LST1 LTA4H LY6E LYN LYST LYZ MCL1 MIS18BP1 MS4A6A MS4A7 MT-ATP6 MT-ATP8 MT-CO1 MT-CO2 MT-CO3 MT-CYB MT-ND1 MT-ND2 MT-ND3 MT-ND4 MT-ND5 MT-ND6 MX1 MX2 MYO1F MZB1 NACA NAGK NAMPT NAP1L1 NBPF10 NCF2 NCOA4 NFKBIA NLRP1 NOP53 NOTCH2 OAS2 OAS3 OGFRL1 OTOF PABPC1 PABPC4 PARP9 PCBP2 PDIA4 PFDN5 PGK1 PILRA PIM1 PLAC8 PLBD1 PLCB2 PLEKHO1 PNRC1 POU2F2 PPP1R15A PSAP PTP4A2 PTPN18 RACK1 RASSF2 RBM3 RCSD1 RGS2 RNASE1 RNASE2 RNF130 RNF213 RPL10 RPL10A RPL11 RPL13 RPL13A RPL15 RPL18 RPL19 RPL23 RPL3 RPL4 RPL5 RPL6 RPL7 RPL8 RPL9 RPLP0 RPS11 RPS13 RPS14 RPS2 RPS3 RPS3A RPS4X RPS5 RPS6 RPS9 RPSA2 RSAD2 RSRP1 RXRA S100A12 S100A8 S100A9 SAMD9L SAT1 SEL1L3 SELL SEPTIN9 SERP1 SIGLEC1 SLC25A3 SLC25A5 SLC25A6 SLC2A3 SLC7A7 SMAP2 SOCS3 SOD2 SORL1 SPN STAT1 STAT6 SULF2 TENT5C TGFBI TKT TMEM176B TMSB4X TNFAIP2 TNFAIP3 TNFRSF1B TPI1 TPT1 TSC22D3 TXNIP TYMP TYROBP UBC VASP VCAN VSIR WASF2 XAF1 XBP1 ZDHHC7 ZFAND5 ZFP36 ZFP36L2 ZNF106 ZNF217

Column: pone.0261242.s010.xlsx-pbmc_NK-Unnamed_0
Genes (111): ADAR ARL4C BTG1 CD247 CD3D CD3E CD3G CD8A CIRBP CTSW CX3CR1 CXXC5 DIP2A DTX3L EEF1A1 EEF2 EIF2AK2 EIF4B EPSTI1 ETS1 FCGR3A FGFBP2 GBP1 GNLY GZMB H3-3B HIPK2 HLA-DRB1 HLA-F HSPA8 IFI44 IFI44L IFI6 IFIT1 IFIT3 IGF2R IL2RB IL32 IL7R ISG15 JAK1 KLF6 LGALS1 MATK MT-ATP6 MT-ATP8 MT-CO1 MT-CO2 MT-CO3 MT-CYB MT-ND1 MT-ND3 MT-ND4 MT-ND5 MT-ND6 MX1 MX2 MYOM2 NCOR2 NFKBIA NOP53 OAS2 OAS3 PARP14 PARP9 PLEK RACK1 RBM39 RPL10 RPL13 RPL13A RPL18 RPL3 RPL4 RPL5 RPL7 RPLP0 RPS14 RPS2 RPS3 RPS3A RPS4X RPS5 RPS6 RPS9 RPSA2 RSAD2 RSRP1 RUNX3 S100A4 S100A8 S100A9 S100B S1PR5 SAMD9 SAMD9L SH2D1B SLC25A6 SP100 SPON2 STAT1 SUN2 SYK TMEM123 TNFAIP3 TRIM22 TSC22D3 TXNIP VIM XAF1 ZFP36L2

Column: pone.0261242.s010.xlsx-pbmc_CD4_T-Unnamed_0
Genes (128): ACTG1 ADAR ARHGAP45 ARID5B BCL2 CCNL1 CD69 CIRBP DDX60 DTX3L EEF1D EEF2 EIF2AK2 EIF3L EIF4B EPSTI1 FOS GOLGA8A GOLGA8B GPRIN3 H3-3B HBB HERC6 HLA-C HLA-E HLA-F HSP90AA1 HSP90AB1 HSPA5 IFI16 IFI44 IFI44L IFI6 IFIT1 IFIT3 IL6ST IL7R ISG15 ITGA4 KLF6 LDHB LTB LUC7L3 MAF MT-ATP6 MT-ATP8 MT-CO1 MT-CO2 MT-CO3 MT-CYB MT-ND1 MT-ND2 MT-ND3 MT-ND4 MT-ND5 MT-ND6 MX1 MX2 MYC NFKBIA NFKBIZ NOP53 OAS1 OAS2 OAS3 PABPC1 PARP14 PARP9 PGGHG PIM1 PRDM1 PTPRC RACK1 RNF213 RPL10 RPL10A RPL13 RPL13A RPL18 RPL18A RPL19 RPL3 RPL4 RPL5 RPL6 RPL7 RPL8 RPL9 RPLP0 RPLP2 RPS11 RPS14 RPS18 RPS2 RPS20 RPS27A RPS3 RPS3A RPS4X RPS5 RPS6 RPS7 RPS9 RPSA RPSA2 RSAD2 S100A8 SAMD9L SLC2A3 SLFN5 SOCS3 SORL1 SP100 SRSF5 STAT1 STK17B TMEM123 TNFAIP3 TNFSF10 TPT1 TRIM22 TSC22D3 TTN TXNIP UBALD2 XAF1 XBP1 ZFP36L2

Column: pone.0261242.s010.xlsx-pbmc_CD8_Memory_T-Unnamed_0
Genes (134): ACTB ADAR APOL6 BCL2 CAP1 CIRBP CX3CR1 EEF1A1 EEF1B2 EEF1D EEF2 EIF2AK2 EIF4B EPSTI1 ETS1 FBL FGFBP2 FGL2 FLNA GIMAP7 GNLY GNPTAB GZMB HBB HLA-DRB1 HLA-F HSP90AA1 HSP90AB1 HSPA8 HSPH1 IFI27 IFI44 IFI44L IFI6 IFIT3 IL7R ISG15 ITM2A KLF6 KLRB1 LAG3 LGALS1 LTB MT-ATP6 MT-ATP8 MT-CO1 MT-CO2 MT-CO3 MT-CYB MT-ND1 MT-ND2 MT-ND3 MT-ND4 MT-ND5 MT-ND6 MX1 MX2 MYOM2 NACA NFKBIA NOP53 OAS2 OAS3 PABPC1 PAPOLA PARP9 PLEK PRF1 PTPRC RACK1 RBL2 RNF213 RPL10 RPL10A RPL11 RPL13 RPL13A RPL15 RPL18 RPL18A RPL19 RPL23 RPL27 RPL27A RPL3 RPL31 RPL34 RPL4 RPL5 RPL6 RPL7 RPL7A RPL8 RPL9 RPLP0 RPLP2 RPS11 RPS12 RPS14 RPS16 RPS18 RPS19 RPS2 RPS20 RPS23 RPS27A RPS3 RPS3A RPS4X RPS5 RPS6 RPS8 RPS9 RPSA RPSA2 RSAD2 S100A8 S100A9 SAMD9 SAMD9L SLC25A6 SP100 STAT1 SUN2 TCF7 TNFAIP3 TPT1 TRIM22 TSC22D3 TXNIP UBA52 XAF1 ZFP36L2 ZNF683

Column: pone.0261242.s010.xlsx-pbmc_Epithelium_Granulocytes-Unnamed_0
Genes (299): ABCA13 ACTB ACTG1 ACTN1 ADAR ADGRG1 AHNAK AKAP13 AKAP17A AKAP9 AKNA ALOX5AP ANKRD12 ANXA1 ANXA3 APLP2 APMAP APOBR APOL6 APP ARAP2 ARG1 ARHGAP30 ARHGAP45 ARL4C ARPC5 ATM ATP2B4 B2M B4GALT5 BASP1 BIN2 BPI BPTF BTG1 BTN3A1 BTN3A2 CALR CAMP CANX CCDC88C CCL5 CD247 CD3D CD63 CD74 CDK6 CEACAM6 CEACAM8 CELF2 CEP78 CFL1 CHD2 CIRBP CKAP4 CLK1 CORO1A CPNE3 CREBBP CRISP3 CSF3R CX3CR1 CYBB CYTH1 DDX17 DDX5 DDX60 DEFA1 DEFA1B DEFA3 DEFA4 DOK2 DUSP1 DYSF EEF1A1 EEF2 EFHD2 EIF2AK2 EMB ENO1 ETS1 EVL FCGR3A FCN1 FGFBP2 FGR FLNA FPR1 FYN GAPDH GBP1 GCA GNLY GNPTAB GOLGA8A GRN GSE1 GZMA GZMB GZMH H3-3B H4C3 HBA1 HBA2 HBB HBD HLA-B HLA-C HLA-E HLA-F HMGB2 HP HSP90B1 IFI27 IFI44 IFI44L IFI6 IFIT3 IGF2R IL2RB IL7R IQGAP2 ISG15 ITGAL ITGAM ITGB2 JADE2 JAK1 JCHAIN KLRD1 KMT2A KMT2C KMT2E LBH LCN2 LDHA LITAF LTA4H LTF LUC7L3 LYST LYZ MACF1 MACROH2A1 MAN1A2 MAPK1 MAPK14 MBP MCEMP1 MEGF9 MKI67 MLLT6 MMP8 MNDA MPO MS4A3 MSRB1 MT-ATP6 MT-ATP8 MT-CO1 MT-CO2 MT-CO3 MT-CYB MT-ND1 MT-ND2 MT-ND3 MT-ND4 MT-ND4L MT-ND5 MT-ND6 MTSS1 MX1 MX2 MYB MYBL1 MYC MYL6 MYO1F MZB1 NCF2 NCF4 NCOA4 NKG7 NLRP1 NOP53 NUCB2 NUCLEOLIN OAS2 OAS3 OAZ1 PABPC1 PADI4 PARP8 PARP9 PCNT PGD PGLYRP1 PIP4K2A PKM PLBD1 PLEK PLSCR1 PNRC1 POM121 PRF1 PRKCB PRKCH PRR5L PRSS23 PSAP PTP4A2 PTPRC PTPRCAP PYGL RAB31 RACK1 RASA3 RASSF2 RASSF5 RBBP6 RBM39 RETN RFLNB RNASE2 RNF213 RPL10 RPL13 RPL13A RPL18 RPL27A RPL3 RPL31 RPL34 RPL4 RPL5 RPL7 RPL9 RPS11 RPS12 RPS14 RPS2 RPS20 RPS27 RPS3 RPS3A RPS4X RPS6 RPSA2 RSAD2 RSRP1 RTN3 RUNX3 S100A12 S100A8 S100A9 S100P S1PR5 SAMD3 SELL SERPINB1 SF3B1 SLFN5 SLPI SORL1 SOX4 SPOCK2 SPON2 SRGN SSR4 STAT1 STK10 STOM SYNE1 SYNE2 TALDO1 TCN1 TENT5C TGFBR3 TKT TLN1 TMSB10 TNFRSF1B TNRC6B TRAF3IP3 TRIM22 TSPO TXNIP UBE2J1 UGCG USP34 UTRN VCAN VIM WDR26 WIPF1 XAF1 XBP1 ZEB2 ZFP36L2

Column: pone.0261242.s010.xlsx-pbmc_Neutrophils-Unnamed_0
Genes (536): ABHD2 ABTB1 ACAP2 ACSL1 ACTN1 ADAM8 ADAR ADIPOR1 ADM AHNAK AIF1 ALDOA ALOX5 ALPL ANKLE2 ANP32A ANPEP ANXA1 ANXA3 APBB1IP APOL6 AQP9 ARAP1 ARHGAP25 ARHGDIB ARHGEF40 ARL4C ARLN ARPC5 ATOSA ATP5F1B ATP6AP1 ATP6V0B B2M BASP1 BAZ1B BAZ2B BCL2A1 BOD1L1 BST1 BTG1 BTG2 BTN3A2 C19orf38 C5AR1 CAP1 CAPN2 CARD16 CCDC88B CCDC88C CCL5 CCND2 CCNY CCR1 CD14 CD36 CD38 CD3D CD44 CD53 CD55 CD74 CD93 CDC42EP3 CDV3 CFD CFL1 CFLAR CHI3L1 CIRBP CKAP4 CKLF CLEC4D CLEC7A CLU CMPK2 CMTM2 CNPY3 CORO1A CPPED1 CR1 CSF2RB CSF3R CSGALNACT2 CST7 CTDSP2 CTSH CXCL8 CXCR1 CXCR2 CYBB CYBC1 CYP1B1 CYP4F3 CYRIB CYSTM1 CYTH1 CYTH4 DCAF12 DDX3X DDX5 DDX60 DDX60L DOCK5 DOK3 DUSP1 DUSP6 DYSF ECE1 EEF1A1 EEF2 EFHD2 EGR1 EIF1 EIF2AK2 EMILIN2 EML4 EPSTI1 ETS1 EVI2B F5 FBXL5 FCER1G FCGR1A FCGR2A FCGR3A FCGR3B FCGRT FCN1 FFAR2 FGR FKBP5 FLOT1 FOS FOSB FPR1 FRAT2 FTL FUS FYB1 FYN G0S2 GADD45B GBP1 GBP2 GBP4 GBP5 GCA GIMAP4 GLRX GLUL GMFG GMIP GNAI2 GNAQ GNLY GRK2 GYG1 GZMA GZMB H1-4 H3-3A HBA1 HBA2 HBB HCK HELZ2 HERC5 HERC6 HLA-C HLA-DPA1 HLA-DPB1 HLA-DRA HLA-DRB1 HLA-E HMGB2 HNRNPA1 HNRNPDL HNRNPK HNRNPU HSD17B11 HSPA1A HSPA5 HSPA6 ICAM3 ID2 IDS IER2 IFI16 IFI27 IFI44 IFI44L IFI6 IFIH1 IFIT1 IFIT2 IFIT3 IFIT5 IFITM1 IFITM2 IFITM3 IGF2R IGSF6 IKZF1 IL17RA IL1RN IL32 IL4R IL6R IMPDH1 INKA2 IQGAP1 IRF1 IRF2 ISG15 ITGAX ITM2B ITPK1 JAK3 JAML JARID2 JMJD1C JUN JUNB JUND KCNJ15 KDM5A KDM6B KLRD1 KMT2C LAMTOR4 LAP3 LAPTM5 LAT2 LDHA LIMK2 LITAF LMNB1 LNPEP LRG1 LSP1 LST1 LTB LUC7L3 LY6E LYN MAPK14 MAPRE1 MARCKS MARF1 MBNL1 MBOAT7 MBP MCEMP1 MCTP2 MEF2A MIDN MKNK1 MME MMP25 MMP9 MNDA MSL1 MSRB1 MT-ATP6 MT-CO1 MT-CO2 MT-CO3 MT-CYB MT-ND1 MT-ND2 MT-ND3 MT-ND4 MT-ND5 MT-ND6 MX1 MX2 MXD1 MYO1F MYO9B NABP1 NACA NADK NAIP NAMPT NAP1L1 NBN NBPF10 NBR1 NCF1 NCF2 NCF4 NCOA4 NFE2 NFKBIZ NIBAN1 NINJ1 NIPBL NKTR NLRP1 NMI NT5C3A NUCLEOLIN OAS1 OAS2 OAS3 OASL OAZ1 OGA OGFRL1 PABPC1 PADI4 PARP12 PARP14 PARP9 PBXIP1 PCBP2 PFKFB3 PGD PHC2 PHF11 PHF21A PHF3 PICALM PIK3AP1 PILRA PIM1 PKM PLAC8 PLAUR PLBD1 PLEK PLEKHB2 PLEKHG3 PLEKHO1 PLSCR1 PNRC1 PPIG PPP1R15A PPP1R3B PPP4R2 PREX1 PRF1 PROK2 PRR13 PSAP PSME1 PTAFR PTEN PTMA PTP4A2 PYGL QPCT R3HDM4 RAB3D RAC1 RAC2 RACK1 RALB RASSF2 RB1CC1 RESF1 RGL4 RGS2 RHOA RHOG RIGI RIPOR2 RNF10 RNF13 RNF213 RPH3A RPL10A RPL11 RPL13 RPL13A RPL14 RPL15 RPL18 RPL18A RPL19 RPL23 RPL27 RPL27A RPL3 RPL31 RPL34 RPL35A RPL37A RPL4 RPL5 RPL7 RPL7A RPL8 RPL9 RPLP0 RPLP1 RPLP2 RPS11 RPS12 RPS13 RPS14 RPS16 RPS17 RPS19 RPS2 RPS20 RPS21 RPS23 RPS24 RPS25 RPS27 RPS27A RPS29 RPS3 RPS4X RPS5 RPS6 RPS7 RPS8 RPSA RPSA2 RSAD2 RTN3 RXRA S100A11 S100A12 S100A6 S100A8 S100A9 S100P SAMD9 SAMD9L SAMHD1 SAMSN1 SARAF SDCBP SEC14L1 SELL SELPLG SERINC1 SERPINB1 SERPING1 SETX SF3B2 SH3GLB1 SHISA5 SHOC2 SIGLEC10 SIRPB1 SLA SLAMF7 SLC25A37 SLC25A6 SLC2A3 SLC44A2 SLU7 SMAP2 SMCHD1 SOCS3 SOD2 SORL1 SP100 SP110 SPI1 SPTBN1 SRGN SRPK1 SRPK2 SRRM2 SRSF5 STAG2 STAT1 STAT2 STAT5B STEAP4 STK4 STX3 SULF2 SVIL SYNE2 TAGLN2 TALDO1 TAP1 TGOLN2 THEMIS2 TKT TLE3 TLR2 TLR6 TM9SF2 TMBIM6 TMEM123 TMEM154 TMSB10 TMX4 TNFAIP2 TNFRSF10C TNFRSF1B TNFSF10 TPT1 TRA2B TREM1 TRIM22 TRIM25 TRIM38 TSC22D3 TUT7 TXNIP TYMP TYROBP UBA52 UBE2B UBE2J1 UBE2R2 UBR2 UPF1 UPP1 USP15 UTRN VAPA VCAN VMP1 VNN2 VSIR WNK1 WSB1 XAF1 XPO6 YPEL3 YWHAZ YY1 ZBP1 ZFP36L1 ZFP36L2 ZNF106

Column: pone.0261242.s010.xlsx-pbmc_Plasmablasts-Unnamed_0
Genes (344): AARS1 ADAM19 ADAR AHNAK AKAP13 ANXA1 ARID4B ARL4C ATF4 ATM ATP2A2 ATP5F1A ATP5F1B ATP5F1E ATP5MC1 ATP5MC3 ATP5PF B4GALT1 BCL11B BIN2 BTF3 BTG1 BUB1 CALM1 CALR CALU CANX CCL5 CCND2 CCR2 CCT2 CCT3 CCT8 CD247 CD38 CD52 CD74 CHCHD2 CHD2 CHD3 CIRBP CKAP4 CLIC4 CLPTM1L CLTC COPA COPB2 COX7A2 CPEB4 CRELD2 CTSH CYTH1 DDOST DDX17 DDX5 DENND5B DERL1 DNAJB11 DNAJC3 EAF2 EDEM1 EEF1A1 EFHD2 EIF1 EIF2AK2 EIF4G1 EIF4G2 ELL2 ENO1 ENTPD1 EPRS1 ERLEC1 ETS1 EVL FCGR3A FCRL5 FGFBP2 FKBP11 FLNA FNBP1 FNDC3A FNDC3B FTH1 FYB1 FYN GIMAP7 GNAS GNL3 GNLY GOLGA8A GOLGA8B GZMH H1-2 H1-3 H1-5 H2AZ1 H3-3B H4C3 HBA2 HBB HDLBP HERPUD1 HLA-B HLA-C HLA-E HLA-F HM13 HSP90B1 HSPA13 HSPA5 HSPD1 HYOU1 IARS1 IDH2 IFI27 IFI44 IFI44L IFI6 IFIT3 IL2RB IL6ST IL7R IRF4 ISG15 ISG20 ITGAL ITGB2 ITM2C JAK1 JCHAIN KDELR2 KLF6 KMT2E LAMC1 LAP3 LAPTM5 LCP1 LDHA LITAF LMAN1 LMAN2 LRRC59 LRRFIP1 LTB MACF1 MAGT1 MAN1A1 MANF MBP MCM4 MKI67 MLEC MLLT6 MSN MT-ATP6 MT-CO1 MT-CO2 MT-CO3 MT-CYB MT-ND3 MT-ND4 MT-ND5 MT-ND6 MTDH MX1 MYBL2 MYDGF MYH9 MYL12A MZB1 NCOA3 NKTR NME1 NOMO1 NOP53 NRDC NUCB2 OAS2 OAS3 ODC1 OS9 P4HB PABPC1 PARP1 PARP8 PARP9 PDIA3 PDIA4 PDIA6 PFDN5 PFN1 PGGHG PIK3R1 PIM2 PIP4K2A PLPP5 PNRC1 POU2AF1 PPA1 PRDM1 PRDX4 PRF1 PRKCB PRKCH PSMB6 PSMD2 PSME2 PTPRC RASGRP2 RB1 RESF1 RHOB RPL10 RPL11 RPL13 RPL13A RPL14 RPL18 RPL19 RPL21 RPL22 RPL23A RPL3 RPL30 RPL31 RPL32 RPL34 RPL4 RPL6 RPL7 RPL9 RPLP2 RPN1 RPN2 RPS12 RPS14 RPS18 RPS2 RPS20 RPS23 RPS27 RPS27A RPS28 RPS29 RPS3 RPS3A RPS4X RPS6 RPS9 RRBP1 RRM2 RSAD2 RSRP1 RUNX3 S100A6 S100A8 S100A9 S1PR5 SAMD9L SDF2L1 SDF4 SEC11C SEC13 SEC14L1 SEC24A SEC24D SEC31A SEC61A1 SEC61B SEC62 SEC63 SEL1L SEL1L3 SERP1 SGK1 SHCBP1 SLAMF7 SLFN5 SMC4 SND1 SORL1 SPCS3 SPN SPOCK2 SPON2 SRP54 SRP72 SRPRA SRPRB SRSF11 SRSF5 SSR1 SSR3 SSR4 ST6GAL1 STAT1 STK10 STT3A STT3B SUB1 SYNE1 SYNE2 TBC1D1 TBC1D10C TCF7 TENT5C TM9SF2 TM9SF3 TMC8 TMED10 TMED2 TMED9 TMEM258 TMSB10 TMSB4X TNFSF10 TNRC6B TOP1 TOP2A TP53INP1 TPD52 TPT1 TRAF3IP3 TRAM1 TRAM2 TRIB1 TSC22D3 TXNDC11 TXNIP TYROBP UAP1 UBE2J1 UQCRH USO1 UTRN VCAN VCP WARS1 XAF1 XBP1 XRCC5 YWHAE ZAP70 ZFP36L2

Column: pone.0261242.s010.xlsx-pbmc_Naive_B-Unnamed_0
Genes (95): AHNAK ARL6IP5 BANK1 BCAS4 BIRC3 BTG1 CD69 CD79A CD79B COTL1 EEF1A1 EEF1D EEF2 EIF4B ETS1 FCGR3A FCMR FCN1 FCRL3 FOS GNLY HLA-C HLA-DPB1 HLA-DQB1 HLA-E HLA-F IFI27 IFI44L IFITM3 IRF1 LTB LYZ MS4A1 MT-ATP6 MT-CO1 MT-CO2 MT-CO3 MT-CYB MT-ND1 MT-ND4 MT-ND5 MT-ND6 MX1 NOP53 PABPC1 PLEK PSAP PTPRC PTPRCAP RACK1 RGS2 RPL10 RPL10A RPL13A RPL18 RPL18A RPL3 RPL4 RPL5 RPL6 RPL7 RPL9 RPLP0 RPS11 RPS14 RPS18 RPS2 RPS20 RPS3 RPS3A RPS4X RPS5 RPS6 RPS9 RPSA RPSA2 S100A8 S100A9 SAMD9L SAMHD1 SLC25A6 SNX2 SPIB SRSF5 STAT1 STK4 SYNE2 TLR10 TPT1 TSC22D3 TXNIP TYMP TYROBP VCAN XAF1
